Source: Rummagene, which extracts columns of genes from supplementary tables. Genes are given as human symbols even where the study used another organism, and not in the table's order.

Genes (5): CYBB, IL10RB, XIAP, TNFRSF13B, IL10RA
Column: WJG-24-1035.nxml--Genetic_mutation
Caption: Table 4, and the genetic phenotypes of the 18 patients are provided in Table **5**  Genetic testing of very-early-onset inflammatory bowel disease patientsIL10RBIL10RA-1/DCYBBTNFRSF13B0.136/BXIAP

Paper: PMC5840468
